Paper: PMC8256614
Gene lists read by software from the paper's tables and supplementary files (Rummagene). Names were converted to human gene symbols, whatever the organism studied; row order is not kept.

Column: 12872_2021_Article_2146.nxml--Genes
Caption: target genes were collected from the target gene—miRNA regulatory network (Fig. 4). MiRNAs of hsa-mir-4**5**  miRNA—target gene and TF—target gene interactionESRRAREREHMG20BTHRAP3ATF1YBX1SAP30RCOR2ZNF24FOXJ2SUZ12L3MBTL2MAZEZH2ZFXMXD3ARID4BCBFBTAF7CREMIKZF1ZNF501KLF16FOSL2CEBPDTRIM28STAT3CEBPG
Genes (10): FKBP5, LCK, PYHIN1, ECT2, PPP2R2B, TP63, TK1, ESR1, CFTR, PCLAF

Column: 12872_2021_Article_2146.nxml--Node
Genes (323): TRHDE, CD247, S100A3, SH2D1A, PPIP5K2, TUBB4A, FCRL3, CLEC4G, TK1, SERPINA5, F2RL2, DIO2, SLC2A1, P3H2, THBS1, GABRD, MELK, GPR183, MARVELD2, SCN2B, SERPINF2, SERPINE2, SMPD3, MYOZ1, MPP3, BCL6, CD2, MCM10, CAMK4, HTR2A, CHD5, ATP1A4, SLC19A2, BLM, MANEA, SIT1, LEF1, CA14, ANGPTL4, CD163, MRC2, SPC24, SH2D1B, PPP2R2B, MYH6, SERPINA3, ZAP70, E2F2, BCAT1, NT5E, GPSM2, KCNK3, FLT3, CEACAM3, CCR1, LSP1, COL1A1, ADH1B, TRAF3IP3, CDC50B, S100A9, HBB, KRT7, SCGN, RXRG, PHACTR3, PDIA2, C1QTNF9, SCARA3, FCN1, CCDC80, HDC, CD38, LMF1, CTH, F5, ELL2, TNNI1, SFRP4, CD109, MS4A1, ANLN, CFTR, ROBO2, SCGB1D2, STEAP3, HTR2B, KCND3, LSAMP, PCLAF, PDE5A, GFI1B, GRAP2, LY9, TP63, PLA2G2A, GLUL, ADAMTS4, ESM1, NRG1, DLGAP1, PLCH2, GPRC5A, PAPSS2, NPPA, CRABP2, CTSG, FKBP5, EDNRB, GRB7, DUSP15, C1QTNF2, ITGAL, LAPTM5, CD1E, ALOX5, CLEC11A, CCL22, SIGLEC7, KIAA1549, RPS4Y1, VSIG4, COLQ, OGN, ANKRD7, ART3, KLHDC8A, MYBL2, SLC31A2, ALOX5AP, CLSPN, ACE, IL20RA, UBASH3A, MYOC, PPL, CD40LG, IL1R2, ZBP1, SERTAD4, KCNIP1, GNMT, SAMHD1, APOA1, RPGR, SLA, KNG1, F8, TUBAL3, EGR2, MDK, NTM, IER3, NQO1, COL8A2, FREM2, SLC1A1, FZD2, ZBTB16, P2RY12, FERMT1, UCHL1, NPPB, SLC22A16, CDC45, ST6GALNAC3, FATE1, ACR, HSH2D, GLI2, EDN1, IL2RB, CCR7, CD27, TOP2A, TXNRD1, TUBA3E, SIGLEC9, CPM, OPCML, CMA1, KIF14, LBP, CAPN6, PPEF1, FMOD, PRF1, MYL1, COL14A1, MARK3, RASEF, PTX3, ARG1, LYPD1, MAMDC2, HOOK1, SLAMF7, SMTNL2, FOXS1, IL33R, EHF, PHLDA1, FCGR3B, EPN3, PYHIN1, IRAK3, ELF3, ASB18, NAMPT, MATN2, TRIM17, LRRC15, PCK1, HPR, NCEH1, PTN, ACP3, ETV4, SKAP1, PIK3C2A, AGTR2, CLEC7A, PLIN2, BCL11B, MOXD1, FAM107A, S100A8, CD5, SIGLEC10, LUM, CBS, CEP55, BMP7, ZNF366, KIF5C, STAT4, SERPINE1, CD3E, CENPA, MATN3, PODXL2, WASF1, TLR2, ATP1B4, FCGR3A, BIRC7, EIF4EBP1, SOX8, ECT2, PCNT, IL15RA, FSCN1, LRRC8E, BMAL1, F13A1, RGS17, GRIP1, CD3D, ATP2A2, GZMB, AGTR1, WWC1, TGFBR3, FOSL1, APLNR, GRB14, BEX1, PPM1E, CD3G, ANXA3, SLC4A7, PALLD, PRPH, GAP43, SCG2, KCNS2, NID1, GDNF, ELANE, CENPM, HP, CHRNA3, LIPH, DEPDC1B, SOCS3, ALOX15B, APOB, SCG5, AMD1, DMC1, IL31RA, CD6, SNTG2, DDX3Y, GZMA, ISLR, SYT17, CDKL5, TGFB2, FGR, SERPINB8, S1PR5, CAMSAP3, CARD11, RYR3, CD48, CD83, LCK, RNF157, CNR1, C12orf75, IL17RB, THY1, KLF10, KCNIP2, ITGB7, ESR1, FAP, CTNNA2, BRINP1, NGEF, HMOX2, GNA14

Column: 12872_2021_Article_2146.nxml--Target_Genes
Genes (28): TK1, CENPA, PTN, PYHIN1, APLNR, PCLAF, BLM, CDC50B, SCN2B, BCL6, AGTR1, APOA1, TOP2A, ATP2A2, ESR1, TP63, ZBTB16, PPP2R2B, CFTR, FKBP5, ANLN, SAMHD1, CD247, S100A9, LCK, ECT2, CEP55, FSCN1

Column: 12872_2021_Article_2146.nxml--Target_Genes_1
Genes (29): CDC50B, LCK, CBS, BCL6, AGTR1, CEP55, ATP2A2, UCHL1, HBB, S100A9, ANLN, ZAP70, GRAP2, COL1A1, APLNR, ZBTB16, FKBP5, BLM, SCN2B, FOXS1, ESR1, PTN, FSCN1, CENPA, S100A8, ECT2, APOA1, SOCS3, NRG1

Column: 12872_2021_Article_2146.nxml--TF
Genes (28): ZFX, THRAP3, YBX1, MAZ, SUZ12, RCOR2, RERE, MXD3, ATF1, IKZF1, CBFB, CEBPG, ZNF24, KLF16, EZH2, TRIM28, ZNF501, STAT3, FOXJ2, L3MBTL2, HMG20B, CREM, FOSL2, SAP30, TAF7, CEBPD, ARID4B, ESRRA
